Paper: PMC11200984
Source: Rummagene, which extracts columns of genes from supplementary tables. Genes are given as human symbols even where the study used another organism, and not in the table's order.

Column: antioxidants-13-00632.nxml-Table_3-Name
Genes (6): ABCC1 CDK1 EGFR IGF1R PARP1 STAT3
